Paper: PMC11928343 (part 1 of 2)
Source: Rummagene, which extracts columns of genes from supplementary tables. Genes are given as human symbols even where the study used another organism, and not in the table's order.

Column: 18_2025_5641_MOESM2_ESM.xlsx-5_DG_all_GB-PDC-Communally_de-_up-_or_down-regulated_genes_in_the_3_NAM-treated_GB-PDC
Genes (2368): A2M AACS AASDH AASS ABCA1 ABCA2 ABCB1 ABCC5 ABCF3 ABHD14A ABHD3 ABHD5 ABLIM1 ABR ABRACL ABTB2 ACAA2 ACBD5 ACOX2 ACP5 ACRBP ACSS1 ACTN1 ACTR3C ACVR1B ACVR1C ACVR2B ADA ADAM11 ADAM12 ADAM23 ADAM28 ADAM9 ADAMTS16 ADAMTS4 ADAMTSL1 ADARB2 ADCY2 ADCY7 ADCYAP1R1 ADD2 ADGRB1 ADGRE5 ADGRG1 ADGRG6 ADGRL1 ADGRL2 ADI1 ADIPOR2 ADORA2A ADSS1 ADSS2 AEBP1 AFAP1L2 AFDN AFMID AFTPH AGAP2 AGMO AGPAT5 AGT AGTRAP AHCYL2 AHRR AK1 AKAP12 AKAP13 AKAP6 AKNAD1 AKR1A1 AKTIP ALDH3A1 ALDH3B1 ALDOC ALG6 ALKBH7 ALPK2 ALYREF AMOTL2 AMPD2 AMPD3 AMPH ANAPC16 ANGEL2 ANGPTL1 ANK2 ANKDD1A ANKRD24 ANKRD26 ANKRD33B ANKRD46 ANKRD49 ANKRD9 ANO10 ANO5 ANP32E ANTXR1 ANXA1 ANXA4 ANXA5 ANXA6 AP1B1 AP1S3 AP3B2 AP3M2 APAF1 APBA2 APC2 APIP APLF APLN APMAP APOBEC3B APOBEC3C APOBEC3G APOE APOL1 APOL2 APOL3 APOL4 APOL6 ARAP1 ARB2A ARF1 ARHGAP15 ARHGAP23 ARHGAP24 ARHGAP25 ARHGAP26 ARHGAP29 ARHGAP31 ARHGAP6 ARHGEF17 ARHGEF28 ARHGEF4 ARHGEF6 ARHGEF7 ARID4A ARID5B ARK2C ARL14EP ARL15 ARL4D ARL6 ARL6IP5 ARMCX4 ARMH1 ARMH4 ARPC1B ARPIN ARRB1 ARRDC2 ARRDC3 ARRDC4 ARSI ARSK ART3 ASAH2 ASAP3 ASB13 ASCL1 ASIC3 ASIC4 ATCAY ATE1 ATG2B ATG4C ATG9A ATOSB ATP11B ATP1A2 ATP1B1 ATP2A3 ATP2B2 ATP5F1A ATP5F1B ATP5F1D ATP5PB ATP6V0A1 ATP6V0E2 ATP7B ATP8A1 ATRN ATXN7L1 ATXN7L3B AZGP1 B3GALT1 B3GALT5 B3GAT1 B3GNT2 B4GALNT3 B4GALNT4 B4GALT1 BAALC BABAM1 BAG4 BAHCC1 BATF3 BBOX1 BBS10 BBS7 BCAR1 BCAT2 BCKDHA BCL2L1 BCL2L11 BCL2L13 BCL3 BCL6 BCORL1 BDH2 BEGAIN BEX1 BEX3 BEX5 BHLHE40 BICD2 BLACAT1 BMP1 BMPR1B BMS1 BNIPL BOC BOK BPHL BPIFB1 BRCA2 BRD10 BRD2 BRI3 BRI3BP BRMS1L BRPF3 BSN BST2 BTBD19 BTG1 BTG2 BTN3A1 BTN3A2 BTRC C10orf90 C12orf60 C15orf40 C16orf46 C17orf58 C1GALT1 C1GALT1C1 C1R C1RL C1S C1orf54 C2CD2 C2CD4C C2CD5 C2orf80 C3orf18 C3orf62 C4orf54 C7orf25 C9orf72 CA11 CA14 CABLES2 CACNB1 CACNB3 CACNB4 CACNG5 CACNG8 CADM2 CADM4 CALB1 CALCOCO1 CALCOCO2 CALD1 CALM1 CALR CAMK2B CAMK2D CAMK4 CAMKK2 CAND2 CAP2 CAPG CAPN1 CAPN5 CAPZA1 CARD10 CARD8 CARMIL1 CASKIN2 CASP2 CASP7 CASP8AP2 CASS4 CATSPERE CAVIN1 CBR3 CBS CBY1 CC2D2A CCDC102A CCDC102B CCDC106 CCDC117 CCDC121 CCDC126 CCDC127 CCDC14 CCDC142 CCDC149 CCDC150 CCDC167 CCDC18 CCDC24 CCDC28A CCDC74A CCDC74B CCDC78 CCDC80 CCDC88B CCDC93 CCDC9B CCL2 CCN2 CCND1 CCND2 CCNE2 CCNG1 CCNJL CCNL1 CCNY CCNYL1 CCSAP CD109 CD24 CD276 CD34 CD44 CD46 CD59 CD79B CD9 CDADC1 CDC20 CDC42EP1 CDC42EP2 CDC42EP3 CDC45 CDCA7L CDIN1 CDK18 CDK20 CDK2AP1 CDK5R1 CDKL1 CDKN1A CDKN1C CDON CDR2 CDYL2 CEBPG CELF1 CELF2 CELF5 CELSR1 CELSR3 CEND1 CENPN CEP128 CEP15 CEP152 CEP164 CEP19 CEP295 CEP63 CEP68 CEP85 CERS4 CFAP126 CFAP298 CFAP44 CFL1 CGGBP1 CGREF1 CHAF1A CHAF1B CHAMP1 CHCHD7 CHD3 CHD6 CHDH CHI3L1 CHKA CHMP2A CHMP7 CHN1 CHRNB1 CHST10 CHST11 CHST3 CHST6 CIAO1 CIB2 CITED1 CLASP1 CLDN15 CLDND1 CLEC16A CLIC1 CLIP1 CLIP3 CLK2 CLN8 CLPP CLSPN CLSTN2 CLSTN3 CLTCL1 CLU CMBL CMTR2 CNIH2 CNIH3 CNKSR1 CNNM2 CNNM3 CNP CNPY1 CNTNAP1 COBL COL16A1 COL18A1 COL20A1 COL26A1 COL4A1 COL5A1 COL6A1 COL6A2 COL6A3 COL7A1 COL9A2 COL9A3 COMMD2 COMMD6 COQ3 COX19 COX5A COX7B CPAP CPE CPEB1 CPEB2 CPLX2 CPNE3 CPNE5 CPNE7 CPXM1 CRAT CRB1 CRB2 CREB3L1 CREB5 CREBZF CREG1 CRLF3 CRNKL1 CRTAP CRYAB CRYBG3 CRYGS CSAD CSF1 CSGALNACT1 CSGALNACT2 CSNK1A1 CSNK1G3 CSPP1 CSRNP2 CSTF2T CTH CTPS1 CTPS2 CTSA CTSD CTTNBP2 CUBN CUL7 CXADR CXCL14 CXCL16 CYB561A3 CYB5D2 CYB5R1 CYFIP2 CYP20A1 CYP2E1 CYP2U1 CYP3A5 CYP46A1 CYP51A1 CYRIA CYSLTR2 CYSTM1 CYTH1 CYTH2 CYTH3 CZIB DAB2IP DACT3 DAPK2 DBNDD1 DBP DCLRE1B DCN DCTN6 DCX DCXR DDB2 DDI2 DDIAS DDN DDOST DDR1 DDR2 DDX11 DDX19B DEAF1 DENND2A DENND2B DENND6A DEPDC7 DESI2 DFFA DGKA DGKB DGKD DGLUCY DHCR24 DHFR2 DHRS7 DHX34 DIPK1B DIS3L2 DISP3 DIXDC1 DKK3 DLG4 DLL3 DLX1 DMD DMTN DMXL2 DNAAF19 DNAJC1 DNAJC17 DNAJC2 DNAJC21 DNAJC22 DNAJC3 DNAL4 DNALI1 DNASE1L1 DNASE2 DNM1 DNMBP DNPH1 DOCK10 DOK1 DOK4 DOK5 DPH5 DPM1 DPP6 DPYD DPYSL3 DPYSL5 DRAXIN DRC4 DSCAM DTNB DTX1 DTX3L DTX4 DUSP10 DUSP14 DUSP16 DUSP18 DYM DYNC1I1 DYNLL2 DYRK3 DZIP1 E2F8 EBP ECH1 ECSCR EDA EDA2R EDEM3 EDN3 EEF1A2 EEF1AKMT3 EEF2K EFEMP1 EFEMP2 EFNA1 EFNA2 EFNB1 EFNB2 EFR3B EFS EGFR EGLN1 EHBP1L1 EHD2 EHHADH EIF1 EIF4B EIF4E3 EIF4EBP2 ELAC1 ELAPOR2 ELMO1 ELMO2 ELMOD2 ELMOD3 ELOVL4 ELOVL6 EMID1 EMILIN1 EML2 EML3 EML5 EMP1 EMP3 ENC1 ENKUR ENO1 ENO2 ENO3 ENOX2 ENTPD5 ENTREP2 EPAS1 EPB41 EPB41L1 EPB41L5 EPCIP EPHA1 EPHA2 EPHB2 EPHB6 EPM2AIP1 EPN2 ERAP1 ERAP2 ERBB3 ERCC2 ERCC3 ERCC6 ERGIC1 ERMP1 ERN1 ERRFI1 ESAM ESPL1 ETV1 ETV4 EVA1C EXOC6B EXOC8 EXOSC7 EXT1 EXT2 EZH1 EZR F12 FAAP100 FABP7 FAH FAIM2 FAM107B FAM111B FAM114A1 FAM124A FAM133B FAM181A FAM217B FAM220A FAM241B FAM53C FAM86B1 FAM8A1 FANCB FANCI FAS FASTKD5 FAT4 FAXDC2 FBF1 FBH1 FBLIM1 FBLN2 FBXL18 FBXL2 FBXO2 FBXO32 FBXO36 FBXO42 FBXO45 FBXO48 FBXW7 FCGR2A FCGR2B FCGR2C FDPS FEN1 FERMT1 FGD6 FGF1 FGF11 FGF9 FGFBP3 FGFR1 FGFR1OP2 FGFR2 FGFRL1 FHDC1 FHIT FIBIN FIGNL1 FKBP10 FKBP8 FLOT1 FLT3LG FN3K FNBP1 FNBP1L FNDC3B FOXO6 FPGT FREM1 FRMD3 FRMD4A FRMD4B FRMD5 FSD1 FST FSTL1 FXYD6 FZD1 FZD5 GAB2 GABPA GABRR2 GAD1 GADD45A GALK1 GALNT1 GALNT12 GALNT13 GANC GAP43 GAPDH GAREM2 GAS2L1 GAS7 GASK1A GBA2 GBP2 GBX2 GCA GCC1 GCH1 GCK GCNT2 GDAP2 GDE1 GDF11 GDPD2 GDPD5 GEMIN6 GEMIN8 GFAP GGA3 GGT1 GHDC GHR GINS4 GIPR GJA1 GJB1 GJC1 GKAP1 GLCE GLE1 GLI1 GLMN GLMP GLRX GMCL1 GMIP GNAL GNAS GNG11 GNPDA2 GNPNAT1 GOLGA1 GOLGA6L9 GOLGA8A GOLM1 GOPC GOT2 GPAT4 GPATCH2L GPC1 GPCPD1 GPD1 GPI GPKOW GPM6A GPR139 GPR156 GPR162 GPR37L1 GPR63 GPR88 GPRIN1 GPX3 GPX7 GRAMD1A GRIA1 GRIK3 GRIK4 GRIN2D GRIP2 GRIPAP1 GSDMB GSDME GSE1 GSN GSTM4 GSTO1 GTF2H5 GTF2IRD1 GTF3C6 GTPBP2 GXYLT1 H2AZ2 H2BC5 HAGHL HAPLN4 HARBI1 HAS2 HAUS3 HBS1L HDAC5 HDAC7 HDAC9 HDDC2 HDGF HDGFL2 HECTD2 HECTD4 HELB HEMK1 HEMK2 HEPACAM HERC1 HERC4 HERC5 HES1 HEXA HGSNAT HIBCH HID1 HIF1AN HILPDA HIP1 HIPK2 HIVEP3 HLA-A HLA-B HLA-C HLF HMGA1 HMGA2 HMGB3 HMMR HMOX1 HOGA1 HOMER3 HOXC10 HOXD8 HPCAL4 HPS3 HS6ST2 HSCB HSDL2 HSP90B1 HSPA12A HSPA4L HSPB1 HUNK HVCN1 HYCC1 HYCC2 HYI IBA57 ICAM1 ICMT ID1 ID3 IDH2 IDH3G IFFO1 IFI16 IFI27L2 IFI35 IFI44L IFIT1 IFIT2 IFITM1 IFITM2 IFITM3 IFNGR1 IFNGR2 IGDCC4 IGFBP5 IGIP IGLON5 IGSF9B IKBKE IL11 IL11RA IL13RA1 IL17RA IL17RC IL18BP IL1RAP IL27RA ILRUN IMPDH2 INAFM1 INF2 ING5 INHBE INKA2 INPP4A INPP4B INTS15 INTS2 INTS7 INTS8 IPCEF1 IPO7 IQGAP2 IQSEC1 IRAK1 IRF9 ISOC1 ISOC2 ITGA1 ITGA10 ITGA2 ITGA5 ITGA9 ITGAV ITGB8 ITM2B IZUMO4 JADE1 JADE2 JAK1 JAKMIP3 JAM2 JAZF1 JUP KANK1 KANSL1L KANSL3 KAT7 KATNAL1 KAZALD1 KBTBD11 KBTBD7 KBTBD8 KCND2 KCNE4 KCNF1 KCNH2 KCNH3 KCNH4 KCNIP1 KCNIP2 KCNIP3 KCNJ16 KCTD18 KCTD9 KDELR3 KDM7A KHNYN KIAA0319L KIAA1217 KIAA1549 KIDINS220 KIF16B KIF17 KIF1A KIF1B KIF20A KIF27 KIF3A KIF3B KIFC3 KIZ KLHDC2 KLHDC8A KLHDC8B KLHL12 KLHL28 KLHL8 KNL1 KNTC1 KRABD4 KREMEN1 KRT80 L3MBTL1 LAMB1 LAMB3 LAMP5 LAMTOR2 LARGE1 LCMT2 LCOR LDB2 LDHA LEMD1 LETM2 LETMD1 LGALS1 LGALS3BP LHFPL4 LHX4 LIF LIMK1 LIMK2 LIN7A LINGO1 LIPT2 LITAF LMNA LMNB1 LMO2 LMTK1 LMTK2 LOC728392 LOC728743 LONP2 LONRF3 LOXL1 LOXL2 LOXL3 LPAR1 LPAR6 LPIN3 LPL LRCH3 LRFN3 LRFN4 LRP11 LRP1B LRP4 LRP8 LRRC17 LRRC40 LRRC41 LRRC57 LRRC8B LRRC8C LRRN2 LRRN3 LRRTM2 LSG1 LSM1 LSMEM1 LTA4H LTAP1 LTBP1 LTBP2 LTBP3 LTBP4 LUC7L LUM LVRN LY6E LYPLA1 LYRM7 LZTS1 LZTS2 LZTS3 MACO1 MACROD1 MAFB MAGED1 MAGI1 MAMLD1 MAN1A1 MAN1A2 MAN2A1 MANBA MAOB MAP1B MAP2K5 MAP3K1 MAP3K11 MAP3K14 MAP3K20 MAP3K3 MAP3K6 MAP3K7CL MAP4K2 MAP6D1 MAPK10 MAPK3 MAPK8 MAPK9 MAPKAPK2 MAPKAPK3 MAPKAPK5 MAPKBP1 MASP1 MAST4 MATCAP2 MBNL3 MBOAT2 MCAM MCCC2 MCF2L MCHR1 MCL1 MCM10 MCUB MDC1 MDH2 MED20 MED23 MEGF10 MEGF9 MELTF MEST METTL23 METTL6 MFAP3 MFAP4 MFHAS1 MFSD6 MGAM MGAT3 MGAT5 MGLL MIA3 MICALL1 MICALL2 MICU2 MID1IP1 MIS12 MLC1 MLKL MLLT11 MLLT6 MLST8 MMD MMP24 MOAP1 MOCS2 MORC4 MORN4 MOV10 MPHOSPH8 MPP1 MPPED2 MPZL1 MRAP2 MRAS MRC2 MRE11 MRNIP MRPL21 MRPL49 MRPS14 MRPS18B MRPS18C MSH3 MSH6 MSI1 MSRA MTA2 MTHFR MTMR1 MTMR2 MTOR MTRES1 MTSS1 MTSS2 MTTP MTURN MUC1 MVK MVP MX1 MXD1 MXRA7 MYBL1 MYC MYCBP2 MYD88 MYEF2 MYG1 MYH7 MYL12A MYLK MYO1D MYO5B MYO9A MYOF MYORG MYRF MYT1 MZF1 N4BP2L1 NABP2 NACC2 NAGLU NALF2 NAMPT NANOS1 NAP1L3 NAV1 NBDY NBPF1 NCAN NCAPD3 NCKAP5 NCOA5 NCOA7 NCR3LG1 NCS1 NDP NDRG1 NDRG4 NDST1 NDST2 NDUFA9 NDUFB10 NDUFB5 NDUFS2 NECAB2 NEDD4L NEDD9 NEIL3 NEK6 NEK9 NELL2 NETO2 NEURL1B NEXN NFATC4 NFIC NFIX NFKBIZ NFU1 NFYC NGFR NIBAN2 NICN1 NIN NIPSNAP1 NKAIN4 NKD1 NKX3-1 NLN NLRC5 NME1 NME3 NME4 NMI NMT2 NNMT NNT NOL4 NOL4L NOL8 NOM1 NOS2 NOTCH3 NPAS1 NPAS2 NPC1 NPIPB11 NPR1 NPTXR NQO1 NR1D1 NR2C2 NR3C2 NR4A2 NR6A1 NRBP1 NRBP2 NRIP1 NRN1 NRP1 NRP2 NRSN2 NSMCE3 NSUN6 NT5C NT5C2 NT5DC2 NT5E NTNG2 NUB1 NUDT12 NUDT15 NUDT16 NUDT3 NUP210 NUP42 NUP88 NUP98 NUPR1 NXF1 NXN NXPH1 NYAP1 NYNRIN OAF OAS1 OAS2 OAS3 OAT OBSCN OBSL1 OGA OGDHL OLFM2 OLFML2A OLIG2 OMA1 OPN3 OPTN ORAI2 OSBP2 OSBPL3 OSMR OSTF1 OTULIN OXCT1 OXR1 P3H3 P3H4 PABIR1 PABPC1 PABPN1 PACSIN3 PAIP2B PAK5 PALD1 PALLD PALM2AKAP2 PAN2 PANK3 PAQR6 PAQR7 PARN PARP10 PARP12 PARP14 PARP3 PARP6 PARP9 PATJ PAWR PAX5 PBX2 PCBD1 PCBP4 PCDH10 PCDH9 PCDHB10 PCDHB11 PCDHB14 PCDHB4 PCDHB6 PCDHGA10 PCDHGB1 PCDHGC3 PCDHGC5 PCF11 PCLO PCNA PCOLCE PCOLCE2 PCP4 PCSK5 PCYOX1 PCYT1B PDCD2L PDCD7 PDCL3 PDE10A PDE1C PDE3B PDE4A PDE6D PDE9A PDGFRB PDK1 PDLIM1 PDLIM2 PDP1 PDPK1 PDPN PDZD2 PDZD4 PDZD8 PECR PEG10 PEG3 PER2 PER3 PERP PEX1 PFKFB2 PFKM PFN2 PGAM1 PGAP1 PGBD2 PGBD5 PGGHG PGM5 PGP PHC2 PHF10 PHF19 PHF20 PHF20L1 PHKA1 PHLDA1 PHLDA3 PHLDB2 PHLPP2 PHYHIP PI4KA PIANP PICK1 PIEZO1 PIGF PIGH PIGM PIGT PIGV PIGX PIK3AP1 PIK3IP1 PIK3R1 PIMREG PINX1 PIP5KL1 PIPOX PIR PITPNM2 PITPNM3 PKM PKN1 PKN3 PKP4 PLA2G3 PLAAT3 PLAAT4 PLAT PLB1 PLCD1 PLCD4 PLD1 PLD6 PLEKHA1 PLEKHA2 PLEKHA4 PLEKHA6 PLEKHB1 PLEKHH1 PLEKHH2 PLIN3 PLK1 PLK4 PLLP PLOD3 PLP1 PLPP2 PLPP3 PLPPR4 PLPPR5 PLRG1 PLS1 PLS3 PLTP PLXNA1 PLXNA4 PLXNB1 PLXNB3 PLXND1 PMP22 PNCK PNISR PNMA8B PNPO POFUT3 POGK POGLUT2 POGZ POLG POLG2 POLN POLR2D PON2 POU6F1 PPA1 PPARA PPFIA3 PPFIA4 PPFIBP1 PPFIBP2 PPID PPIF PPIL1 PPM1E PPM1J PPM1L PPP1CB PPP1R12B PPP1R13B PPP1R14B PPP1R15B PPP1R16B PPP1R18 PPP1R3B PPP1R9A PPP2R2B PPP3CC PPP4R4 PPT1 PRDM1 PRDM2 PRDX2 PRICKLE2 PRKAR1B PRKAR2B PRKCD PRKCZ PROCR PROX1 PRPH PRR13 PRR36 PRR5L PRRC1 PRRG1 PRRT2 PRRX2 PRTFDC1 PRUNE2 PRX PRXL2C PSAT1 PSMB10 PSMB2 PSMB8 PSMC3 PSMD8 PSME1 PSME2 PSPC1 PSRC1 PTCH1 PTCHD1 PTGDS PTGES PTGES2 PTGFRN PTGR3 PTGS1 PTK2B PTP4A1 PTP4A3 PTPA PTPDC1 PTPRA PTPRD PTPRE PTPRN2 PTPRS PTRHD1 PUDP PURA PURG PUS3 PUS7 PUS7L PVR PXDC1 PXDN PXK PYGL PYGO2 QKI QPRT QRICH2 QTMAN RAB13 RAB23 RAB24 RAB26 RAB38 RAB39A RAB39B RAB3C RAB3D RAB7B RABGAP1 RABGGTB RABIF RABL3 RAD1 RAD51AP1 RAD54B RALGAPA1 RALGDS RALGPS1 RALGPS2 RAMP1 RAMP2 RANBP2 RAP1GAP RAPGEF3 RAPGEFL1 RAPH1 RARA RARG RASA3 RASL10B RASSF5 RASSF7 RASSF8 RBBP6 RBBP9 RBL1 RBM12 RBM14 RBM15 RBM15B RBM18 RBM3 RBM48 RBM4B RCBTB1 RCBTB2 RCC1 RCC1L RCOR2 RDH10 REEP1 REEP2 RELB RELL2 RENBP REPIN1 RESF1 RETREG1 RETREG2 RETREG3 REV1 RFC4 RFLNB RFTN1 RFTN2 RGL1 RGR RGS14 RGS17 RGS19 RGS2 RGS20 RGS3 RGS6 RGS8 RHBDF2 RHBDL2 RHOBTB1 RHOQ RHOU RIC1 RIMKLA RIMOC1 RIMS3 RIN1 RIPOR1 RLBP1 RLF RMC1 RNASEH2C RND2 RND3 RNF103 RNF112 RNF139 RNF150 RNF168 RNF182 RNF19A RNF207 RNF26 RNF41 RNF8 ROBO3 ROM1 ROR1 RPE RPH3A RPIA RPS6KA1 RPS6KA4 RPS6KB2 RRAS2 RRP7A RSKR RSPRY1 RTKN RTL10 RTP4 RUBCN RUFY3 RUNX1 RUNX2 RUSC1 RXRB RYBP RYR3 S100A13 S100A2 S100A4 S100A6 S1PR2 SAMD10 SAMHD1 SAMM50 SAPCD2 SATL1 SAYSD1 SBNO1 SBNO2 SCAMP2 SCARA3 SCARB1 SCG2 SCG3 SCMH1 SCML2 SCN3B SCN4B SCRN1 SCRN2 SDC1 SDC3 SDC4 SDF4 SDHB SDSL SEC14L2 SEC22A SEC31B SECISBP2 SEL1L SELENOM SELENOS SEMA3A SEMA3B SEMA4B SEMA6B SEMA6C SEPTIN6 SEPTIN9 SERAC1 SERPINE1 SERPINF1 SERPINH1 SERPINI1 SERTAD1 SERTAD3 SESN1 SESN2 SETD6 SFI1 SFRP1 SFXN4 SFXN5 SGK1 SGPP1 SGSM3 SH2D4A SH2D5 SH3BGRL3 SH3BP1 SH3BP2 SH3BP4 SH3TC2 SHC1 SHD SHFL SHKBP1 SHQ1 SIPA1L2 SIRAL1 SIRPA SIRT1 SIX1 SIX4 SKA1 SKA2 SKI SLC10A4 SLC11A2 SLC12A7 SLC15A3 SLC16A1 SLC16A10 SLC18A1 SLC1A4 SLC20A2 SLC22A23 SLC22A4 SLC22A5 SLC23A2 SLC25A18 SLC25A25 SLC25A27 SLC25A30 SLC25A4 SLC25A40 SLC25A45 SLC27A3 SLC27A5 SLC29A2 SLC29A3 SLC2A11 SLC2A3 SLC30A1 SLC30A3 SLC30A4 SLC35A1 SLC35A5 SLC35C1 SLC35E4 SLC35F1 SLC35F2 SLC35F5 SLC37A3 SLC38A1 SLC38A6 SLC39A11 SLC39A4 SLC41A2 SLC43A3 SLC44A1 SLC45A3 SLC49A4 SLC4A3 SLC67A1 SLC6A6 SLC6A9 SLC7A2 SLC7A3 SLC7A6OS SLC9A9 SLCO3A1 SLCO4A1 SLCO5A1 SLF1 SLF2 SLITRK1 SLITRK2 SMAD5 SMARCA1 SMARCD3 SMC6 SMG1 SMG9 SMIM10L1 SMIM10L2B SMIM13 SMIM3 SMIM30 SMOC1 SMPD1 SMPD3 SMPDL3A SMS SMYD2 SNAP23 SNAPC1 SNCAIP SNIP1 SNRNP48 SNRPB2 SNX14 SOBP SOCS2 SOCS3 SOD3 SORBS1 SORD SORL1 SOS1 SOX6 SOX9 SP100 SP4 SPACA6 SPARC SPARCL1 SPATA20 SPATA24 SPECC1L SPEG SPHK1 SPIDR SPIN4 SPMIP4 SPOCK1 SPOUT1 SPP1 SPRED3 SPRY4 SPRYD3 SPTAN1 SPTBN2 SPTLC2 SQLE SRC SRCAP SRCIN1 SREBF1 SRF SRGAP2 SRI SRPX SRRD SRRM2 SRSF5 SRSF8 SSTR2 SSX2IP ST6GALNAC4 ST6GALNAC6 ST7 ST8SIA5 STARD10 STAT5A STC1 STEAP3 STIMATE STING1 STK17A STK17B STK3 STK32A STK32B STK35 STK38 STMN2 STMP1 STN1 STOX1 STRADA STRADB STRIP1 STRIP2 STX17 STX7 STXBP1 STXBP5 SUCLG2 SUFU SUGT1 SULF2 SULT1C4 SUSD1 SVIL SYDE1 SYNE1 SYNE2 SYNGAP1 SYNGR1 SYNGR3 SYNJ2 SYNPO SYP SYT12 TACC2 TADA2A TAF3 TAF9 TAFA5 TAGLN3 TAMALIN TAMM41 TAPBP TAPBPL TAS2R5 TATDN2 TBC1D13 TBC1D16 TBC1D20 TBC1D2B TBC1D4 TBCCD1 TBKBP1 TBL1XR1 TCEANC TCF12 TCF3 TCIM TCN2 TDRKH TEAD2 TECPR2 TEKT2 TENT2 TENT5B TENT5C TESK2 TET3 TEX15 TFAP2A TFRC TGFA TGFB1I1 TGFB3 TGIF1 TGIF2 THADA THBS2 THBS3 THBS4 THRA THSD1 TIAM1 TIE1 TIGD2 TIMCC TIMP2 TIMP3 TIMP4 TJP1 TLCD1 TLCD5 TLE2 TLE5 TLE6 TLK1 TLL2 TM4SF1 TMBIM1 TMBIM6 TMCO4 TMED4 TMED8 TMEM117 TMEM126B TMEM132B TMEM143 TMEM169 TMEM170A TMEM177 TMEM178B TMEM183A TMEM185A TMEM209 TMEM222 TMEM223 TMEM229B TMEM231 TMEM243 TMEM38B TMEM41A TMEM50B TMEM54 TMEM67 TMEM74 TMOD2 TMPRSS5 TMSB15A TMUB1 TNC TNFAIP2 TNFRSF12A TNFRSF14 TNFRSF1B TNFSF4 TNNT1 TNS2 TNS3 TOR1B TOX3 TP53I11 TPI1 TPPP3 TPT1 TRAF1 TRAF4 TRAF5 TRAIP TRAPPC13 TRAPPC2 TRAPPC5 TRIB1 TRIL TRIM16 TRIM2 TRIM22 TRIM28 TRIM47 TRIM52 TRIM68 TRIO TRIP6 TRIQK TRMT11 TRMT1L TRMT61B TRPC1 TRPM3 TRPM8 TRPT1 TRUB2 TSEN54 TSHZ3 TSKU TSLP TSPAN11 TSPAN15 TSPAN33 TSPOAP1 TTBK1 TTC14 TTC17 TTC24 TTF2 TTI1 TTPAL TTYH2 TUB TUBA1A TUBA4A TUT4 TUT7 TXNDC15 TXNDC16 TXNRD2 TYRO3 TYW2 U2AF2 UAP1L1 UBA7 UBASH3B UBE2E1 UBE2G2 UBE2M UBE2O UBE2V2 UBE3B UBLCP1 UBR3 UBTD2 UBXN11 UBXN8 UCP2 UFC1 UGCG UGDH UGP2 ULBP2 UMPS UNC13A UNC13B UNC5D UNC79 UNC93B1 UQCRC1 URB1 UROD USP18 USP2 USP25 USP28 USP31 USP45 USP47 UTP4 UXS1 VAMP5 VARS1 VARS2 VASH2 VASP VCAN VEGFB VEPH1 VEZT VGLL3 VHL VIT VKORC1L1 VMA22 VPS11 VPS16 VPS26B VPS37B VPS39 VPS51 VPS52 VPS8 VRK3 VTI1A VXN WBP1 WDCP WDR12 WDR17 WDR49 WDR59 WDR5B WDR6 WDR91 WIPF3 WNK1 WSB2 WWC1 WWC3 WWP2 WWTR1 XKR6 XPC XPR1 XRCC2 YIPF2 YME1L1 YWHAZ ZBED4 ZBED8 ZBTB11 ZBTB2 ZBTB34 ZBTB38 ZBTB4 ZBTB40 ZBTB44 ZBTB47 ZBTB7B ZC2HC1A ZC3H10 ZC3H7B ZCCHC14 ZCCHC3 ZDBF2 ZDHHC11B ZDHHC22 ZDHHC23 ZDHHC3 ZFAND4 ZFP36L1 ZFP36L2 ZFP90 ZHX2 ZIC1 ZKSCAN2 ZMAT1 ZMYM1 ZMYND8 ZNF10 ZNF101 ZNF107 ZNF112 ZNF124 ZNF132 ZNF138 ZNF14 ZNF184 ZNF219 ZNF234 ZNF251 ZNF274 ZNF280C ZNF281 ZNF287 ZNF30 ZNF318 ZNF319 ZNF322 ZNF324 ZNF331 ZNF333 ZNF337 ZNF385A ZNF395 ZNF397 ZNF430 ZNF431 ZNF44 ZNF442 ZNF473 ZNF510 ZNF521 ZNF532 ZNF550 ZNF555 ZNF594 ZNF608 ZNF613 ZNF615 ZNF618 ZNF629 ZNF655 ZNF658 ZNF678 ZNF682 ZNF691 ZNF711 ZNF736 ZNF75A ZNF765 ZNF766 ZNF778 ZNF791 ZNF800 ZNF823 ZNF827 ZNF845 ZNF852 ZNF862 ZNF878 ZNF91 ZNF92 ZNG1B ZRANB1 ZRANB3 ZSCAN16 ZSCAN23 ZSWIM1 ZSWIM5 ZSWIM6 ZSWIM9 ZWILCH ZXDC ZYG11B

Column: 18_2025_5641_MOESM2_ESM.xlsx-5_DG_all_GB-PDC-Unnamed_1
Genes (942): AACS AASDH AASS ABCB1 ABCC5 ABCF3 ABHD3 ABHD5 ABTB2 ACRBP ACVR1B ACVR1C ADAM23 ADGRL2 ADI1 ADIPOR2 ADORA2A AFDN AFTPH AHCYL2 AKAP13 AKTIP ALG6 AMPH ANAPC16 ANGEL2 ANKRD24 ANKRD26 ANKRD33B ANKRD46 ANKRD49 ANKRD9 ANO10 ANTXR1 AP3B2 AP3M2 APAF1 APLF APMAP ARB2A ARHGEF7 ARL14EP ARL15 ARL6 ARMH1 ARMH4 ARRDC3 ARRDC4 ARSK ASB13 ASIC3 ATCAY ATG2B ATG4C ATP11B ATP1A2 ATP6V0A1 ATP7B ATRN ATXN7L3B B3GALT1 B3GNT2 BAALC BAG4 BBS10 BBS7 BCL2L11 BCORL1 BEX1 BEX5 BICD2 BMS1 BNIPL BPHL BRCA2 BRD10 BRD2 BRI3BP BRMS1L BRPF3 BSN BTRC C12orf60 C15orf40 C16orf46 C17orf58 C1GALT1 C1GALT1C1 C3orf62 C7orf25 C9orf72 CABLES2 CADM2 CALCOCO1 CALCOCO2 CALM1 CAMK4 CAMKK2 CASP2 CASP8AP2 CASS4 CATSPERE CBY1 CCDC117 CCDC121 CCDC126 CCDC127 CCDC14 CCDC142 CCDC150 CCDC167 CCDC28A CCDC93 CCND2 CCNE2 CCNG1 CCNJL CCNL1 CCNY CCNYL1 CCSAP CDADC1 CDC42EP2 CDCA7L CDK5R1 CDON CDR2 CDYL2 CEBPG CELF1 CELSR3 CENPN CEP128 CEP15 CEP152 CEP164 CEP19 CEP295 CEP63 CEP68 CEP85 CFAP44 CFL1 CGGBP1 CHAF1A CHAF1B CHAMP1 CHCHD7 CHKA CHMP7 CHST10 CHST11 CIAO1 CLDN15 CLDND1 CLEC16A CLK2 CLN8 CLSPN CLSTN2 CLTCL1 CMTR2 CNKSR1 CNNM2 CNNM3 COMMD2 COMMD6 COX19 CPAP CPNE3 CREB5 CREBZF CREG1 CRLF3 CRNKL1 CRYBG3 CRYGS CSAD CSGALNACT2 CSNK1G3 CSPP1 CSRNP2 CSTF2T CTPS1 CYB561A3 CYB5D2 CYFIP2 CYP20A1 CYP2U1 CYP46A1 CYP51A1 CYTH2 CYTH3 CZIB DACT3 DCLRE1B DCXR DDI2 DDIAS DDX11 DENND2A DENND6A DEPDC7 DESI2 DFFA DGKD DHCR24 DHFR2 DHRS7 DHX34 DIS3L2 DISP3 DMXL2 DNAJC1 DNAJC21 DNAJC3 DNAL4 DPM1 DUSP10 DUSP14 DUSP18 DYM DYNLL2 DYRK3 DZIP1 EDA EDEM3 EFNB1 EFNB2 EFR3B EGLN1 EHHADH EIF1 EIF4E3 EIF4EBP2 ELAC1 ELAPOR2 ELMO2 ELMOD2 ELMOD3 ELOVL4 EML5 ENOX2 ENTPD5 ENTREP2 EPB41L5 EPHB6 EPM2AIP1 ERCC2 ERCC3 ERCC6 ERMP1 ERN1 ERRFI1 ESAM EXOC6B EXOC8 EXT1 EXT2 EZH1 FAM107B FAM111B FAM124A FAM133B FAM217B FAM220A FAM53C FAM8A1 FANCB FASTKD5 FAT4 FBF1 FBH1 FBXL18 FBXO42 FBXO45 FBXO48 FBXW7 FEN1 FGD6 FGF9 FGFR1 FGFR1OP2 FGFR2 FIGNL1 FNBP1 FNBP1L FPGT FZD1 GABPA GALNT1 GALNT12 GBA2 GBX2 GCA GCC1 GCH1 GDAP2 GDE1 GDF11 GDPD5 GEMIN6 GEMIN8 GGA3 GHR GINS4 GJC1 GKAP1 GLE1 GLMN GMCL1 GNPDA2 GNPNAT1 GOLGA1 GOLGA6L9 GOLGA8A GOLM1 GOPC GPAT4 GPATCH2L GPR63 GPRIN1 GRIPAP1 GSDMB GSDME GTF2H5 GTPBP2 GXYLT1 H2AZ2 H2BC5 HARBI1 HAUS3 HECTD4 HEMK1 HEMK2 HERC1 HERC4 HERC5 HES1 HGSNAT HIBCH HIF1AN HILPDA HSPA12A HSPA4L HYCC1 HYCC2 IBA57 ICMT IFNGR1 IGIP IL18BP ILRUN IMPDH2 ING5 INKA2 INPP4A INTS15 INTS2 INTS7 INTS8 IPO7 ISOC1 ITGA1 ITGA9 IZUMO4 JAK1 KANSL1L KANSL3 KBTBD7 KBTBD8 KCTD18 KDM7A KHNYN KIAA0319L KIAA1549 KIDINS220 KIF27 KIF3A KIF3B KIZ KLHDC2 KLHL12 KLHL28 KLHL8 KNL1 KRABD4 L3MBTL1 LARGE1 LCMT2 LCOR LETM2 LETMD1 LIPT2 LMTK2 LOC728392 LONP2 LRCH3 LRFN3 LRP11 LRRC57 LRRC8B LRRC8C LSG1 LSMEM1 LTA4H LUC7L LVRN LYRM7 LZTS3 MACO1 MAFB MAN1A2 MAN2A1 MANBA MAP3K14 MAP3K3 MAP6D1 MAPK8 MAPK9 MAPKAPK2 MAPKBP1 MATCAP2 MBOAT2 MCM10 MDC1 MED20 MED23 METTL23 METTL6 MFAP3 MFHAS1 MGAM MGAT5 MIA3 MICU2 MID1IP1 MIS12 MMD MMP24 MOAP1 MOCS2 MORC4 MPHOSPH8 MPP1 MPZL1 MRE11 MRNIP MRPS14 MSH3 MSH6 MTHFR MTOR MTRES1 MXD1 MYBL1 MYC MYCBP2 MYO1D MYO9A NALF2 NANOS1 NAP1L3 NBPF1 NCAPD3 NCOA5 NCOA7 NDST2 NEIL3 NELL2 NETO2 NFKBIZ NGFR NICN1 NIN NKX3-1 NMT2 NOL4 NOL8 NOM1 NPC1 NPIPB11 NPTXR NR2C2 NR3C2 NR4A2 NR6A1 NRBP1 NRIP1 NSMCE3 NSUN6 NT5C2 NT5DC2 NUB1 NUDT12 NUDT15 NUP42 NUP98 NXF1 NXN OAT OGA OMA1 OPN3 OSTF1 OTULIN PABIR1 PABPC1 PABPN1 PAIP2B PAK5 PAN2 PANK3 PARN PARP6 PAX5 PCDH10 PCF11 PCLO PCNA PCSK5 PCYOX1 PDCD7 PDE10A PDE3B PDE6D PDPK1 PDZD8 PEG3 PEX1 PGBD2 PGBD5 PGP PHF10 PHF20 PHF20L1 PHLPP2 PI4KA PIGF PIGH PIGM PIGV PIGX PIK3R1 PINX1 PIP5KL1 PKP4 PLEKHA1 PLEKHH1 PLRG1 PLS1 PNISR POFUT3 POGK POGLUT2 POGZ POLG POLG2 POLN POLR2D PPARA PPID PPM1E PPM1L PPP1R12B PPP1R13B PPP1R15B PPP1R16B PPP3CC PPP4R4 PRDM2 PRKAR2B PRRC1 PRRG1 PTP4A1 PTPDC1 PTPRA PTPRD PUDP PURA PURG PUS3 PUS7 PVR PXK PYGO2 QRICH2 QTMAN RAB23 RAB24 RAB39A RAB39B RAB3C RABGAP1 RABGGTB RABIF RAD1 RAD54B RALGAPA1 RALGPS1 RALGPS2 RANBP2 RBBP6 RBL1 RBM12 RBM14 RBM15 RBM15B RBM18 RBM48 RBM4B RCBTB1 RCBTB2 RCC1 REEP1 RESF1 RETREG2 RETREG3 REV1 RFC4 RFLNB RGL1 RGS2 RIC1 RIMKLA RIMOC1 RLF RMC1 RNASEH2C RNF103 RNF139 RNF150 RNF26 RNF41 RNF8 ROR1 RPE RPIA RRAS2 RRP7A RSKR RTL10 RUBCN RXRB RYBP SAMHD1 SATL1 SAYSD1 SBNO1 SCAMP2 SCG3 SCML2 SCN3B SEC22A SEC31B SECISBP2 SEL1L SELENOS SEMA6C SERAC1 SERTAD1 SESN1 SESN2 SFI1 SFRP1 SGPP1 SGSM3 SHQ1 SIPA1L2 SIRAL1 SIRT1 SIX1 SKA1 SKI SLC16A1 SLC16A10 SLC23A2 SLC25A27 SLC25A30 SLC25A4 SLC2A11 SLC30A1 SLC30A3 SLC30A4 SLC35A1 SLC35A5 SLC35F5 SLC37A3 SLC41A2 SLC49A4 SLC7A2 SLC7A3 SLC7A6OS SLF1 SLF2 SMAD5 SMC6 SMG1 SMG9 SMIM10L1 SMIM10L2B SMIM13 SMIM30 SMPD3 SNAP23 SNAPC1 SNIP1 SNRNP48 SNX14 SOBP SOS1 SP4 SPECC1L SPIDR SPIN4 SPOUT1 SPRYD3 SPTAN1 SPTLC2 SQLE SRCAP SRF SRGAP2 SRRD SRRM2 SRSF5 SSTR2 STIMATE STK17A STK17B STK3 STK35 STK38 STMP1 STOX1 STRADA STRIP1 STRIP2 STX17 STX7 STXBP1 STXBP5 SUFU SUGT1 SYNE2 SYP TADA2A TAF3 TAF9 TAMM41 TAS2R5 TATDN2 TBC1D13 TBC1D16 TBC1D20 TBC1D2B TBC1D4 TBCCD1 TCEANC TCIM TDRKH TECPR2 TENT5C TESK2 TET3 TEX15 TGIF1 THADA TIAM1 TIGD2 TIMP3 TJP1 TLCD5 TLL2 TMBIM6 TMED4 TMED8 TMEM132B TMEM143 TMEM170A TMEM177 TMEM178B TMEM183A TMEM185A TMEM209 TMEM243 TMEM38B TMEM41A TMEM50B TMEM74 TMOD2 TMSB15A TOR1B TPT1 TRAF4 TRAIP TRAPPC2 TRAPPC5 TRIM28 TRIM52 TRIM68 TRIO TRIQK TRMT1L TRMT61B TRPC1 TSEN54 TSLP TSPAN33 TTBK1 TTC14 TTC17 TTF2 TTI1 TTPAL TUT4 TUT7 TXNDC16 TYW2 U2AF2 UBE2G2 UBE2O UBE2V2 UBE3B UBLCP1 UBR3 UBTD2 UGCG UMPS UNC13A UNC13B UNC79 URB1 USP25 USP28 USP31 USP45 USP47 UXS1 VARS2 VEZT VHL VKORC1L1 VPS16 VPS26B VPS39 VPS8 VRK3 VTI1A WBP1 WDCP WDR17 WDR59 WDR5B WDR6 WDR91 WNK1 WWC3 XKR6 XPC XPR1 XRCC2 ZBED4 ZBED8 ZBTB11 ZBTB34 ZBTB40 ZBTB44 ZC2HC1A ZC3H10 ZCCHC14 ZCCHC3 ZDBF2 ZDHHC11B ZDHHC3 ZFAND4 ZFP90 ZKSCAN2 ZMAT1 ZMYM1 ZNF10 ZNF101 ZNF107 ZNF112 ZNF124 ZNF132 ZNF138 ZNF14 ZNF184 ZNF234 ZNF274 ZNF280C ZNF281 ZNF287 ZNF30 ZNF318 ZNF319 ZNF322 ZNF324 ZNF331 ZNF333 ZNF337 ZNF397 ZNF430 ZNF431 ZNF44 ZNF442 ZNF473 ZNF510 ZNF550 ZNF555 ZNF594 ZNF615 ZNF655 ZNF658 ZNF678 ZNF682 ZNF691 ZNF711 ZNF75A ZNF765 ZNF766 ZNF778 ZNF791 ZNF800 ZNF823 ZNF845 ZNF852 ZNF862 ZNF878 ZNF91 ZNF92 ZNG1B ZRANB1 ZSCAN16 ZSCAN23 ZSWIM1 ZSWIM5 ZSWIM6 ZWILCH ZXDC ZYG11B
